Gene lists read by software from the paper's tables and supplementary files (Rummagene). Names were converted to human gene symbols, whatever the organism studied; row order is not kept.

Genes (7): BBIP1, FAS, FKBP14, COX7A1, SERPINF1, PROCR, EPC1
Column: ijms-25-11843.nxml-Table_2-Pairs

Paper: PMC11547154
